Paper: PMC5095541
Source: Rummagene, which extracts columns of genes from supplementary tables. Genes are given as human symbols even where the study used another organism, and not in the table's order.

Column: rstb20150462.nxml--affected_gene
Caption: in the immune system have also been shown to govern relative susceptibility to infection (**table 1**)  Common genetic variants associated with increased susceptibility to Candida infections. MBL, mannose binding lectindectin-1I223STLR1TLR3IL-12BIL-10MBL2IL-4NLRP3DEFB1CD58. TAGAP
Genes (9): CLEC7A DEFB1 IL10 IL12B IL4 MBL2 NLRP3 TLR1 TLR3
